Source: Rummagene, which extracts columns of genes from supplementary tables. Genes are given as human symbols even where the study used another organism, and not in the table's order.

Genes (30): CCL13, CCL2, CCL20, CCL3, CCL4, CCL5, CCL7, CCL8, CD14, CD36, CD40, CD80, CD86, CXCL1, CXCL10, CXCL11, CXCL12, CXCL13, CXCL14, CXCL2, CXCL3, CXCL8, CXCL9, CXCR2, IFNGR1, IFNGR2, IL10, IL1B, IL32, TNF
Column: 12866_2024_3191_MOESM1_ESM.docx-0-Gene_ID; 12866_2024_3191_MOESM1_ESM.docx-0-GeneSymbol

Paper: PMC11031977
